Paper: PMC10325893
Gene lists read by software from the paper's tables and supplementary files (Rummagene). Names were converted to human gene symbols, whatever the organism studied; row order is not kept.

Column: gkad361_supplemental_file.pdf-12-ATAC-GAIN_with_HiChIP
Caption: Real-Time PCR system (Agilent Technologies). The primers used for RT–qPCR experiments are listed in **Supplementary Table S1**  Click here for additional data file
Genes (36): ATG9B BEAN1 CITED4 COL16A1 COL17A1 COL1A1 DNER ELF5 EMP1 ETS2 GPRC5A IRF2BP2 KIFC3 LAMA3 LAMP3 LAT2 LCAT LMO7 LTK MICAL2 MSX1 MUC13 MXD1 NKD1 NT5DC4 PARP9 PLK2 PRDM1 SERPINB1 SH3TC2 STC1 SYT13 TMPRSS13 TNFAIP3 TP53INP2 TRIB2

Column: gkad361_supplemental_file.pdf-12-H3K4me1-GAIN_with
Caption: Real-Time PCR system (Agilent Technologies). The primers used for RT–qPCR experiments are listed in **Supplementary Table S1**  Click here for additional data file
Genes (36): BCAM BEAN1 CABP1 CGN CITED4 COL17A1 COL1A1 CORO6 GPRC5A H1-2 H2BC11 H2BC12 H2BC5 HSPB8 IFIT1 ITPKA KRTAP2-3 LAMA3 LAMP3 LMO7 MXD1 OASL PDGFB PLK2 PRDM1 RAB3B SH3TC2 SHC2 ST6GALNAC2 SULT2B1 TMPRSS13 TP53INP2 TRPV2 UNC13D VSNL1 WNT9A

Column: gkad361_supplemental_file.pdf-12-H3K4me1_ATAC-GAIN_both_with
Caption: Real-Time PCR system (Agilent Technologies). The primers used for RT–qPCR experiments are listed in **Supplementary Table S1**  Click here for additional data file
Genes (36): ABTB2 ABTB3 ACADS AFAP1L2 ANKRD37 ATOSA ATP6V0A1 AXIN2 BCAS3 CALCB CCN1 CTIF CYB5R1 DNMBP DPH1 ESRRB EVA1C GPR87 IDS KCNQ3 LMBR1 LMO2 LYST MSN MYD88 MYO18A PLCB2 PLEKHH1 PLXNB1 PSD4 STK17A TLR5 TMEM154 TNFRSF19 TP53INP1 TTC9
